Paper: PMC11550804
Source: Rummagene, which extracts columns of genes from supplementary tables. Genes are given as human symbols even where the study used another organism, and not in the table's order.

Column: 41598_2024_Article_74275.nxml-Table_5-Compound
Genes (8): PLAC8, C5, C6, POLR3H, NUCLEOLIN, CKLF, C3, CD82
